Paper: PMC5318191
Gene lists read by software from the paper's tables and supplementary files (Rummagene). Names were converted to human gene symbols, whatever the organism studied; row order is not kept.

Column: v1.xml-Table_1-GeneSymbol
Genes (21): IL10RB, NLRP5, TRAF4, TNF, IL12B, NLRP6, PSMD2, TNFRSF14, TNFRSF11A, IL4R, IL17RB, TNFRSF10A, NOD2, LTBR, TRAF1, TNFRSF1A, TNFRSF21, NLRC5, IFNGR2, IL10, TNFRSF10D

Column: v1.xml-Table_2-GeneSymbol
Genes (17): LTBR, IL17F, IFNGR2, IL17RB, NLRP4, NLRC5, TNFRSF14, IL12B, IL17RD, IL2RA, IL17A, NLRP5, TNF, NLRP6, IL2RB, NOD2, CARD6
